Source: Rummagene, which extracts columns of genes from supplementary tables. Genes are given as human symbols even where the study used another organism, and not in the table's order.

Genes (5): CHUK, NFKB2, NFKBIA, TLR4, TRAF2
Column: v1.xml-Table_4-Gene_name; v1.xml-Table_13-Item

Paper: PMC13675919
